Paper: PMC9375811
Source: Rummagene, which extracts columns of genes from supplementary tables. Genes are given as human symbols even where the study used another organism, and not in the table's order.

Column: v1.xml-Table_2-Gene
Genes (5): CPED1, FAM3C, FOSB, NTMT2, P3H1

Column: v1.xml-Table_3-Gene
Genes (5): ATP13A4, NBPF10, RAB2B, SFR1, TOX4
